Paper: PMC10863757
Gene lists read by software from the paper's tables and supplementary files (Rummagene). Names were converted to human gene symbols, whatever the organism studied; row order is not kept.

Column: JAH3-12-e030943-s001.pdf-0-Gene
Genes (6): HMGCR, LPL, LDLR, NPC1L1, PCSK9, APOC3

Column: JAH3-12-e030943-s001.pdf-1-Gene
Genes (7): TPSB2, ACE, CACNA1C, CACNB2, CACNB3, CACNA1D, ADRB1

Column: JAH3-12-e030943-s001.pdf-2-Gene
Genes (23): NDUFB8, PRKAG2, NDUFB6, NDUFC2, GPD2, GCG, NDUFAF1, NDUFA5, NDUFAF3, NDUFA13, NDUFA2, NDUFS8, NDUFV2, NDUFB3, PRKAA1, GDF15, NDUFS3, NDUFS2, NDUFA8, NDUFS4, NDUFV1, NDUFC1, NDUFA7
